Gene lists read by software from the paper's tables and supplementary files (Rummagene). Names were converted to human gene symbols, whatever the organism studied; row order is not kept.

Genes (83): ABCC8, ADGRG1, ADGRV1, ALDH7A1, ARHGEF9, ARX, ATN1, ATP1A2, ATP6AP2, CACNA1A, CACNA1H, CACNB4, CASR, CDKL5, CHRNA2, CHRNA3, CHRNA4, CHRNA7, CHRNB2, CLCN2, CLN8, CNTNAP2, CSTB, D2HGDH, DCX, DHFR, EFHC1, EMX2, EPM2A, FLNA, FOLR1, GABRA1, GABRB3, GABRD, GABRG2, GJB2, GRIN2A, HCN2, IL10, KCNA1, KCNJ10, KCNJ11, KCNJ3, KCNMA1, KCNMB3, KCNQ2, KCNQ3, KCTD7, LGI1, MAOA, MECP2, MEF2C, NHLRC1, PAFAH1B1, PCDH19, PDYN, PHF6, PNKP, POLG, PRICKLE1, PRICKLE2, PRNP, RELN, SCARB2, SCN1A, SCN1B, SCN2A, SCN9A, SLC1A3, SLC25A22, SLC2A1, SLC6A8, SLC9A6, SLC9A9, SRPX2, ST3GAL5, STRADA, STXBP1, SYN1, SYP, TBC1D24, TCF4, ZEB2
Column: pgen.1003797.s004.xls-Supplementary_Table_2_csv-Symbol
Caption: **Table S1**  Epilepsy training genes.(XLS)  Click here for additional data file

Genes (83): ACACA, AHI1, AKT3, AMPH, AMY2A, ATRX, AXIN2, BCR, BTNL3, CACNA1E, CDKL5, CEACAM8, CELF4, CHD8, CHRNA7, CLCN4, COL4A1, CRIP2, CROCC, D2HGDH, DBH, DLL1, DMD, DNAAF4, DRD3, ERBB4, FAM168B, FGFR4, GABRB3, GPC5, HIP1, HOXA1, IQCB1, KCNQ3, KCTD13, KIF3A, LMCD1, LMX1B, LY6G6C, MAGI2, MAPT, MBD5, MDGA2, MECP2, MNX1, MTHFR, MYH2, MYH6, MYOM2, NBEA, NDE1, NKX2-6, NOC2L, NOS1, NPHP1, NR2F1, NRXN1, NUDT1, NXN, OPN1LW, PACS2, PAFAH1B1, PAK2, PITX1, PRAMEF8, RASA1, RIT2, SALL1, SCN1A, SEMA5A, SGCD, SHANK3, SLC3A1, SLC6A18, SORCS1, SPINK5, SPRY3, STIL, THBS2, TPM1, TRPV1, UBE2A, ZFPM2
Column: pgen.1003797.s008.xls-All_Genes-First_Gene
Caption: **Table S5**  Genes contributing to the maximum Bayes factor analysis in each analysis cohort patient.(XLS)  Click here for additional data file

Genes (54): ACACA, AMY2A, ARHGEF16, BCR, CAV1, CDKL5, CFHR4, CLIC2, COL4A1, CRHR1, DMD, DOC2A, FAM120B, FARP2, GRM8, JAG2, KCNQ4, KIF3A, LMX1B, MALL, MPC1, MTA1, MXRA8, MYH11, MYH6, NBEA, NCR3, NHS, NKX2-6, NOC2L, NOTCH2, NRXN1, NUBPL, NXN, PAK2, PLXNA3, RNPC3, RPGRIP1L, SALL1, SH3YL1, SHPK, SLC35A5, SLC6A19, SMG6, SPIN3, SSUH2, TOX4, TPM1, TRPM1, TUBA3D, YWHAE, ZBTB18, ZFPM2, ZP3
Column: pgen.1003797.s008.xls-All_Genes-Second_Gene
Caption: **Table S5**  Genes contributing to the maximum Bayes factor analysis in each analysis cohort patient.(XLS)  Click here for additional data file

Genes (39): ACACA, AMY2A, ARHGEF16, ARHGEF4, ATP6V1A, ATRX, BMERB1, CFHR1, CTNS, DRC8, DTD2, FAM168B, GABRD, GABRG3, HSPA1L, HSPB1, JAG2, KLF13, LYST, MNX1, MS4A12, MXRA8, MYOM2, NOTCH2, OXTR, PACS2, PAK2, PYGO1, RNPC3, RPGRIP1L, SALL2, SERPINF1, SLC6A3, SRC, TAOK2, TEX28, TPM1, TRPV1, YWHAE
Column: pgen.1003797.s008.xls-All_Genes-Third_Gene
Caption: **Table S5**  Genes contributing to the maximum Bayes factor analysis in each analysis cohort patient.(XLS)  Click here for additional data file

Genes (86): ACACA, AHI1, AKT3, AMPH, ATRX, AXIN2, BCR, BTNL3, CACNA1E, CDKL5, CEACAM8, CELF4, CHD8, CHRNA7, CLCN4, CLIC2, COL4A1, CRIP2, CROCC, D2HGDH, DBH, DLL1, DMD, DNAAF4, DRD3, ERBB4, FAM168B, FGFR4, GABRB3, GPC5, HIP1, HOXA1, IQCB1, KCNQ3, KCNQ4, KCTD13, KIF3A, LMCD1, LMX1B, LY6G6C, MAGI2, MAPT, MBD5, MDGA2, MECP2, MNX1, MTHFR, MYH2, MYH6, MYOM2, NBEA, NDE1, NKX2-6, NOC2L, NOS1, NPHP1, NR2F1, NRXN1, NUDT1, NXN, OPN1LW, PACS2, PAFAH1B1, PAK2, PITX1, PRAMEF8, RASA1, RIT2, RNPC3, SALL1, SCN1A, SEMA5A, SGCD, SH3YL1, SHANK3, SLC3A1, SLC6A18, SORCS1, SPINK5, SPRY3, STIL, THBS2, TPM1, TRPV1, UBE2A, ZFPM2
Column: pgen.1003797.s008.xls-AMY2A_Excluded-First_Gene
Caption: **Table S5**  Genes contributing to the maximum Bayes factor analysis in each analysis cohort patient.(XLS)  Click here for additional data file

Genes (51): ACACA, ARHGEF16, BCR, CAV1, CDKL5, CFHR4, COL4A1, CRHR1, DOC2A, FAM120B, FAM168B, FARP2, GRM8, JAG2, KIF3A, LMX1B, MALL, MPC1, MS4A12, MTA1, MXRA8, MYH11, MYH6, MYOM2, NBEA, NCR3, NHS, NKX2-6, NOC2L, NOTCH2, NRXN1, NUBPL, NXN, PAK2, PLXNA3, RNPC3, RPGRIP1L, SHPK, SLC35A5, SLC6A19, SMG6, SPIN3, SSUH2, TOX4, TPM1, TRPM1, TUBA3D, YWHAE, ZBTB18, ZFPM2, ZP3
Column: pgen.1003797.s008.xls-AMY2A_Excluded-Second_Gene
Caption: **Table S5**  Genes contributing to the maximum Bayes factor analysis in each analysis cohort patient.(XLS)  Click here for additional data file

Genes (34): ACACA, ARHGEF16, ARHGEF4, ATP6V1A, ATRX, BMERB1, CFHR1, CTNS, DRC8, DTD2, GABRD, GABRG3, HSPA1L, HSPB1, JAG2, KLF13, LYST, MMP2, MNX1, MXRA8, NOTCH2, OXTR, PACS2, PAK2, PDPN, PYGO1, SALL2, SERPINF1, SLC6A3, SRC, TAOK2, TEX28, TRPV1, YWHAE
Column: pgen.1003797.s008.xls-AMY2A_Excluded-Third_Gene
Caption: **Table S5**  Genes contributing to the maximum Bayes factor analysis in each analysis cohort patient.(XLS)  Click here for additional data file

Paper: PMC3784560
